Gene lists read by software from the paper's tables and supplementary files (Rummagene). Names were converted to human gene symbols, whatever the organism studied; row order is not kept.

Genes (6): MMP9, TNFSF11, BGLAP, TNFRSF11B, CA2, IL6
Column: dddt-18-5997.nxml-Table_1-Gene

Paper: PMC11648556
